Paper: PMC12234312
Gene lists read by software from the paper's tables and supplementary files (Rummagene). Names were converted to human gene symbols, whatever the organism studied; row order is not kept.

Column: fonc-15-1571537.nxml-Table_2-Gene
Genes (10): AR CCL2 ESR1 FOS HMOX1 HSP90AB1 IL1B JUN MMP9 MYC
